Paper: PMC9690438
Gene lists read by software from the paper's tables and supplementary files (Rummagene). Names were converted to human gene symbols, whatever the organism studied; row order is not kept.

Column: genes-13-02134.nxml--Scheme
Caption: genes. The full name of the enriched genes in the clusters are provided in **Table 2**  HAR genes and PS genes detected in the cyan module C3 and C5 clusters and the magenta module C6 clusterDDX17SRSF11PSPC1SUMO1CAPZA1Subunit α 1PSMD14MNAT1EIF4EEIF5EIF3M
Genes (10): EIF4E CAPZA1 EIF3M DDX17 MNAT1 SUMO1 EIF5 PSPC1 SRSF11 PSMD14
